Paper: PMC7534620
Gene lists read by software from the paper's tables and supplementary files (Rummagene). Names were converted to human gene symbols, whatever the organism studied; row order is not kept.

Column: EMBR-21-e49585-s004.xlsx-MS-MS_Identified_Proteins-Unnamed_2
Caption: More than 1,300 aggregated proteins were found to be common to two biological replicates (**Dataset EV1**)  Dataset EV1  Click here for additional data file
Genes (1299): MRPL47, ARAF, TIMM50, GAK, RPS23, CGGBP1, SFXN1, MAP2K4, PARP1, HIP1R, TP53RK, COG6, EXOC1, AARS2, GATAD2A, HSDL2, PGM2L1, KDM3B, TFRC, RAB22A, STX5, PSMA5, WDFY3, DDX23, TUBB2B, DBN1, FNDC3A, PRIM2, RNF114, NUP107, PLAA, TIMM29, RAP1GDS1, ACAD9, CNDP2, RCN2, SEC23B, MPRIP, NDUFB9, HNRNPH3, HSPA1A, GSK3B, PPP2R5E, EXD2, RPL9, ATAD1, MEPCE, AP1G1, IDI1, TMED9, CASP6, RBM4, SLC25A24, PSMA3, TAB1, SRM, CCT8, INA, EIF2S2, LAP3, KRT1, PIGT, WDR5, RCOR2, GPCPD1, ARL8B, RPS3, CLTC, YWHAQ, ABCF2, EPRS1, GRHPR, NLRP2, IDH1, FSCN1, KARS1, ALDH1B1, EXOC2, KNTC1, SRGAP3, CSNK2A1, STT3B, SMG6, ESF1, FASN, MSH2, RPL21, PDHB, CBS, RNF20, OXSR1, SMARCD1, CUL4B, RTCA, SKIC3, IQGAP3, VPS35, KRT5, USP14, ADD2, EIF2B2, LBR, GNAS, OGDH, COPZ1, SYMPK, ADSS2, HOMER3, TUBB4B, KPNA2, KLC2, POLR1C, RAB9A, GNAZ, PHLDB1, MRPS31, MTHFD1L, COX6C, CYB5R3, SCD, LARP1, PRDX1, RHOT1, RAB33B, ATP5PO, SRP72, SLC25A1, MYH11, PDHA1, STRAP, RABGAP1, P4HA1, RHEB, KRAS, DHX30, ECI2, MRPL3, LARS1, ANKMY2, GATAD2B, GET4, PPIB, BCR, EIF3I, EFHD2, ENOPH1, NUP160, FAT4, NUCLEOLIN, RAB8B, LAMA1, OGFR, XRCC6, RNF40, FARP1, FDXR, SLC25A13, VDAC3, NDUFS3, LTV1, PGM1, PYGB, HNRNPH1, RARS1, IPO9, MRPS22, PDS5A, DHRS13, ARMC9, SDC2, CLIP2, RPL7A, SF3B1, SENP3, MYL6B, SMARCA5, RECQL, PRPF3, RASSF2, PRKAR1A, TPM1, MAGT1, LRPPRC, ENO3, TMOD2, PTGR1, RAB11B, MRPS27, TUFM, PIK3C3, NDUFB5, NDUFS2, EXOC8, PRKDC, QNG1, PRPF4, RPS11, STAT3, CWF19L1, PHF5A, FLG2, RANBP2, LRRC40, DHX38, DDX5, RAB2B, ELP1, UQCRFS1, HADHA, PEX11B, TUBB2A, RANGAP1, DPF2, TTLL12, RRAS2, PRDX3, FXR1, KRT2, UBLCP1, CALR, CTBP1, VPS53, MCMBP, NOL9, EVI5L, ARCN1, ATAT1, CELSR2, RPL13, ACOT7, TNPO1, EIF3A, TBCD, AGPAT1, PRKAR2B, SFXN5, PCBP4, NUP133, DDX3X, MAP2K6, RFC2, TCAF1, RPL31, SLC25A3, MRPL23, MCM5, PYCR1, PPM1G, VPS16, CPT1A, PRKACA, RHOA, MRPL37, ARIH2, YWHAZ, MAP7D1, POLD3, AARS1, CDIPT, PRKCSH, SNRPN, HNRNPLL, MYO18A, ATXN10, MFN2, WIZ, HNRNPF, TCP1, CCDC93, SF3B6, EPB41, NOP56, NIPSNAP1, SSBP1, PANK4, CYRIA, NPM1, NUP35, UBA5, UBE4B, ABAT, KRT9, REM2, MRPL16, RPS5, PSMD11, POLDIP3, TMED1, COPG1, NPEPPS, SF3A3, CRNKL1, AHCYL1, MON2, SPCS3, DNAJA1, TNPO3, EMC1, GSN, DNMT1, CKAP5, LAMC1, PRMT2, XPNPEP1, SCAMP3, DDX1, RAB5B, EEA1, RPS19, STXBP3, IFT56, UPF1, CEBPZ, KLC1, PTPN1, MRPL39, HSD17B12, RPS3A, HELLS, ATP2A2, NCAPG, NES, USP9X, EIF3G, UBA1, PRPSAP1, ZC3H18, DNM1L, LIMK1, NDUFA12, DDAH2, DYNC2H1, SEPTIN7, HNRNPA0, GANAB, RINT1, XPO1, AKAP8L, NUP85, PURB, ATP6V1H, RPS27A, MRPL15, TMEFF1, MRPS35, XPO5, MT-CO2, PPAT, PRDX2, C2CD5, HSPD1, TALDO1, USP22, GNPAT, KIF1A, RPN2, LONP2, VPS4A, CEP170, RHOC, MTCL3, MAP1B, ATP5PB, HNRNPH2, CHCHD3, DYNC1LI1, RAB18, FDFT1, BUB3, MRPS2, AIMP2, RIC8A, HK1, PPA1, SRSF3, COPS8, TRIM36, MTFP1, RPS13, LPCAT1, ATP5F1B, AS3MT, TUBA1B, GPN1, SF3B3, TRIM71, STAG2, ADRM1, SGPL1, DCTD, SLC25A6, UFL1, MVK, SERPINH1, USP10, LAMB2, EIF3E, RPS27, CCAR2, SSB, HSPH1, ASCC3, MYL6, ACADM, PFKL, G6PD, GDAP1L1, ARF5, THUMPD1, HDAC2, MAP2K2, CCT3, RPS6KA1, CRIP2, DAP3, XPO6, ATP5MG, RPL17, RDH11, NDUFA9, CPNE1, PLXNB2, NDUFB10, SNX27, GNA11, CLASP1, SLC25A5, CCNY, NCLN, MTA2, CSDE1, FARSB, GNE, CHAMP1, ERLIN1, FANCD2, DNAJA2, CUL2, OLA1, NONO, RFT1, RPS4X, CPSF1, HNRNPA2B1, MSI1, UGGT1, IARS2, MAP2, ATAD3A, NAA50, PURA, MRPL28, TUBB6, SOX1, AASDHPPT, GTF3C3, RPS20, MTCH2, SF3A2, RFX3, LRP1, KRT6B, RAB1A, RAB35, MCM2, NDUFA6, USP5, PSMD12, USO1, ZNF579, SARM1, RPS9, TPP2, PSMD7, ATP6V1A, LAS1L, NCAPD2, KIDINS220, TUBGCP3, CAPZA1, PPP2CA, GPS1, U2AF1, TMED10, KRT14, UQCRC1, GTF2I, NBAS, WRNIP1, GPC2, RPL23A, TOMM40, PCYOX1, SURF1, TRAP1, TTC28, GNL3, DPYSL4, DHX15, STAT1, DCAF7, PFKP, PRPF31, IFT172, PDIA3, GCN1, MAGED4, SRSF5, EIF3F, ACTC1, RPL24, SNRPD2, NTPCR, LANCL1, WFS1, WDR82, RACK1, STRN4, PREX1, NDUFB4, H2AC11, RPL13A, RAB3GAP2, MBOAT7, VDAC1, MRPL44, RTRAF, SPTLC1, EIF4G3, SCCPDH, COLGALT1, SMC4, STK4, NAP1L4, ATP6V1B2, ATP5F1A, PCID2, GTF3C2, MRPS26, PPP2R5C, PRKAR2A, TP53BP1, DHTKD1, OSGEP, RPS8, ALDH9A1, GTPBP1, RRP12, RPS15, SEC24C, HSP90B1, NSF, NDUFA13, ITGB8, ILF2, HSD17B4, PGAM5, IGF2BP3, GSTK1, IGF2BP2, EMD, AGRN, AKR7A2, CCT4, PGM3, ABHD16A, PRPSAP2, PSME3, SEC63, RPL3, STXBP1, SMC2, EDC4, NIPSNAP2, TRIM28, CSRP2, YWHAG, H1-5, SRRT, COG5, TRIP12, CYBC1, CCDC47, PRMT1, LYPLA2, KHDRBS1, MAPK10, MAP2K1, TRAPPC5, NNT, SNRPA1, CPSF7, DPYSL3, TPP1, NSUN2, THOP1, RHOT2, ATP6V0A1, PRDX6, PCNA, UBA2, MRPS15, CSE1L, POR, ATE1, GBF1, HPF1, RBBP4, ABCF3, EEF1A1, LSM12, SLC16A1, RAB21, STK33, THOC2, TMED2, TTC27, PLOD1, DNAJC10, GFPT1, ARMCX3, MCM7, GNL1, TARS1, RPRD1A, LYZ, MOB1B, KRT6A, KRT10, LLGL1, SMS, NEFM, TMEM126A, DYNC1H1, DARS2, SHMT2, KRT16, YWHAH, NR2F1, ITGB1, API5, KIFBP, PRKAG1, TYMS, MYH9, HSDL1, AP3B1, TMPO, H2BC17, CUL5, PSMC6, PTCD3, MAGED2, TRIP13, ARHGAP35, PTK2, LRRC47, GLG1, CDK6, POLR2C, ACTL6A, LYAR, RPS25, PFKM, GTF2B, GSTM3, ACOT9, ERO1A, ACTB, PPP1CC, MTPAP, MED18, SMOC1, RAN, MYBBP1A, GTF3C1, H1-4, DNAJC13, PPM1F, CTSD, PRPF6, AARSD1, RPL22, TARDBP, DPYSL5, RPL26L1, EIF4A3, YARS1, SUCLA2, ETHE1, ACTR1A, ACADSB, GTF3C5, GLO1, ACO2, GNAI1, EXOSC10, RAC1, KRT13, RAD50, PSMC5, MAT2A, RAP2C, IMMT, NDUFV2, PPP2CB, EIF4G2, ARVCF, CAMSAP3, GSDME, AFG2B, RPL15, ABCE1, UBR4, SEC61A2, RPL27, PCBP2, RUFY1, IGF2BP1, RAC3, IQGAP1, EIF3B, NUP93, PLD3, DVL2, EDC3, NAE1, MRPL14, PYCR3, HSPA8, PSMA1, TUBB3, HRNR, SFPQ, RAB14, DDX46, DIDO1, DARS1, SND1, RPL12, MRPS21, SCO1, SUCLG1, MSH6, CDK4, IDH2, MMS19, GALNT2, UBE4A, ARHGEF40, SACS, CDK9, POLR2B, RRP1B, MTCL2, ACSL3, SRP19, RPL23, FADS2, CRMP1, GALK1, MCM6, PSMC1, RPS24, CHD4, TUBA1A, ARL2, EIF2AK2, SNX4, PRPS1, MEST, CARM1, SRP14, NUP155, ERGIC1, ZNF219, SNX1, CCDC88A, DCTN1, INTS1, FARSA, TBC1D15, UBE3A, EHD1, ALB, ELAVL3, DHX36, RBM39, SOX3, SAR1A, FANCI, AIFM1, SPART, RAB10, CDKN2AIP, TELO2, AIMP1, QKI, APRT, EIF3D, CDK5RAP3, KRT31, MRPS9, MRPL19, SCRIB, HTT, NIPBL, MORC2, XPO4, SEC11A, MYO6, RAB6A, MAP1S, FLNA, COPA, LDHA, DHX9, PRPF8, ALDH18A1, HTATSF1, IARS1, YWHAE, NOP58, PMVK, ATP5ME, NSDHL, MGST3, BDH2, ELMO1, AGPS, MICALL1, DAAM1, NEK9, RPL14, GADD45GIP1, BTAF1, RFC5, CDC5L, RPL5, CERS6, TRNT1, PDCD6, MYO9B, COPG2, RAB2A, GPSM1, RPN1, NXF1, ARF3, CCT7, CAD, NUP214, TSC2, MYO5A, NRAS, PPP4C, NUP188, XPO7, RPL11, MRPL17, MTHFD1, RPS7, IPO8, CAND1, NUDT16, PPP1CB, CNOT1, PAFAH1B3, DCXR, PLCG1, PDIA4, NOMO2, RPL36, PLEC, EXOC5, FOXK1, KIFC1, RPL18, GIPC1, ATP6V0D1, EEF2, CLIC4, CIP2A, GYS1, SAE1, CTPS2, H1-10, GINS1, TMED4, CPNE3, SMARCC2, VIM, TARS2, SMC1A, HCFC1, PEG10, ATP6AP1, SLC7A5, ACSF2, KIF5C, PELO, RAB7A, ATP1A1, RELCH, PIK3C2B, ZNF207, TPM4, SMPD4, CSK, NOVA2, STAT5B, LARS2, IPO5, CRB2, HNRNPM, USP11, CAPN1, GET3, EPB41L5, DIS3, LMAN1, SSR4, RPL35, TMCO1, UGDH, HAT1, USP47, SMARCE1, OPA1, CDK2, MAT2B, DVL3, CSNK2A2, HDAC1, ACACA, YWHAB, BZW1, PPP1CA, ERAP1, CAPN5, ATP2B1, PNN, PLXNA1, ENO1, EIF4A1, RPSA, PPP2R1B, SNRNP200, TBC1D9B, SOX2, ARPC3, HNRNPU, FDPS, ZC3H4, POLR2A, PGD, XPOT, DNAJC11, TAF6L, METTL13, DENND10, DHFR, PHGDH, PSMD14, MYEF2, PES1, DHRS4, KPNA1, PHF23, PON2, NCDN, RBM14, ATP9A, JAGN1, NOLC1, PSAT1, ARF4, REPIN1, FAF2, EPM2AIP1, LMNB1, CNOT9, ANXA7, ADPRS, OAT, AUP1, KRT4, MCM3, SMARCD3, IPO4, LRRC4B, RBM26, SMC3, COASY, CKB, LIMA1, CSNK2B, RPL28, RPL19, CRAT, GNB1, FAHD2A, ANXA5, TRIM33, KIF5B, RPS18, GPC1, QRICH1, TUSC3, LMAN2, USP7, SRRM1, MAPRE2, PSMC4, GNAI3, SUGP2, TMEM97, EIF2B4, NCBP1, H4C1, HSP90AB1, ATM, IRGQ, PIGS, FEN1, CAPZA2, SRSF6, AP3S1, NUP205, RPL32, MYH10, ZNF512, KIF21A, ARL1, NCKAP1, PRKAA1, LASP1, KPNB1, SPC25, EIF2S3, COX5B, BLVRA, PTBP2, SNRPD1, RPTOR, ACSF3, ALDH4A1, HUWE1, ATP13A1, UBR5, ACTR2, GULP1, ENO2, KIF4A, RPS27L, PFN2, NTMT1, EIF2S1, CDK5, PFAS, MRPL27, HDHD5, RHOB, HACL2, DCAF5, EMC2, TUBB4A, IGF2R, GINS4, DDOST, HNRNPUL2, PRPF38A, NUP37, RPS6, ARF6, DRG1, CNP, KDM1A, ANP32E, HMGCS1, EXOC4, SYNE2, NPLOC4, PTBP1, SV2A, DPY19L3, DRG2, NAT14, PPIL1, NDUFA10, RPS10, CORO2B, GAPDH, ILK, TRUB1, ADNP, LARP7, CHD7, PSME4, TMTC3, COG7, MRPL13, MCM4, GMPS, UNC45A, IQGAP2, SMARCAD1, MRPL48, SLC25A12, RPL10A, TCERG1, ACAT2, DTYMK, RPL26, DDX6, RAB12, MFN1, HEATR6, HADH, MYL12B, STAU2, SNX2, FOCAD, SEC61A1, MTOR, SSR3, RB1, MTFR1L, MRPL24, VPS33B, SLC25A11, POLR2E, PC, QPCTL, TRMT10C, GTF3C4, RPS6KA2, HSP90AA1, SFXN3, GART, EIF3L, PKM, SNX6, NUDT11, HNRNPC, NCAPH, NEK7, PELP1, MBD3, RRM1, HSPG2, SH3BP4, STT3A, SMG9, RANBP6, PSMC2, NUP210, PPT1, TPM3, NASP, ELAVL1, ALDH7A1, LONP1, GEMIN5, PSMD2, SRR, SLC25A22, MRPL46, MRC2, DHRS7, RPL7, SMCHD1, POLD2, FMNL2, TOR1A, DDX17, RPS16, XRCC5, ATP5F1C, SETD1A, YME1L1, PSMA7, OGT, MDN1, RUVBL1, ZMYM3, SPCS2, VAC14, CAND2, CUL4A, NOC2L, NEFL, PNKP, ALG5, NELFCD, RPS14, SUPT16H, RAB1B, PDXP, PRPS2, EIF3C, RO60, PMPCB, MRPS14, TSLIG3B, AQR, RAP1B, PTPRZ1, POLD1, RABL3, DNAJB6, PTPN13, GPAA1, IPO7, RAB13, FBL, LIMD2, CDK1, ARL8A, CYFIP1, ARHGAP17, SF3B2, DNM2, EEF1B2, RPS17, RPL30, TRAF6, DCAKD, PPME1, TM7SF2, HSPA5, RPA1, RTF1, RPL34, HGS, RBFOX2, PTK7, DPM1, EBP, MTCH1, AFG2A, SNRPB2, HNRNPA1, EIF5, ADD1, NUP43, PDCD6IP, MRPS5, DOCK1, CTNNBL1, ARFGEF1, SMARCC1, CCT2, VPS51, GNA13, RUVBL2, TKFC, PCBP1, KIF3B, ASMTL, NLGN2, LMNB2, GUK1, RPAP1, CCT6A, H2AZ1, UQCRQ, CTPS1, SHPK, EIF2B5, NT5DC2, LDHB, RAB8A, DHX34, CDC42BPB, COPB1, DYNC1LI2, CHTOP, SMARCB1, GOLGA2, NUMA1, PSMD1, ELMO2, CANX, RALA, EEF1D, GMPPB, MRPS23, NUP153, VPS18, NXN, DHCR7, ARID1A, AFG3L2, CLIC1, APEX1, SRPRA, ESYT1, RASA1

Column: EMBR-21-e49585-s005.xlsx-Sheet1-Unnamed_1
Caption: EV4C, and LC‐MS/MS characterisation of these showed a clear enrichment of ATP‐binding proteins (58/143, **Dataset EV2**)  Dataset EV2  Click here for additional data file
Genes (142): TUBB3, SEC23A, PRPF8, EIF3C, IGF2BP2, TARS1, CAND1, ACTB, SLC25A3, MCM3, ENO1, FSCN1, DDX6, DHX9, LRRC47, MTHFD1, SMC1A, LMAN1, CCT7, TUBB4B, ALDH7A1, H4C1, MYH10, HSP90AA1, PHGDH, RARS1, CPNE3, SMARCA4, SF3A3, HSP90AB1, RTCB, DPYSL5, PRPF6, EIF3L, RPN2, DDX1, HSPA5, MCM7, INA, PLD3, EPRS1, PKM, FASN, ATP5F1B, MYH9, HSP90B1, RBM14, TUBA1A, HNRNPR, CANX, EEF2, KIF5B, DDX3X, CCT3, PREP, HADHA, UBA1, PSMD2, MAP1B, TUBA1B, COPA, CNDP2, MCM5, UGDH, PRKDC, LBR, PDIA3, CLTC, STT3A, HNRNPH2, PSMD3, IGF2BP3, MATR3, ALDH18A1, NES, HSPA8, TCP1, GANAB, ATP2A2, WNT9B, HRNR, KIF21A, PYGB, SND1, TTLL12, ATP9A, RPA1, CCT5, VIM, HNRNPM, ALB, DYNC1H1, KIF5C, ATP5F1A, SRSF1, HNRNPH1, SMARCA5, EEF1A1, EIF4A1, ATP6V1B2, DCD, PFKM, SGPL1, ANXA6, CCAR2, CSE1L, TRAP1, EIF3F, VARS1, OXSR1, GTF2I, MCM6, MCM2, SF3B1, CCT6A, TUBB, RPN1, DPYSL4, GDI1, SNRNP200, XRCC6, PARP1, ATP1A1, CTPS1, CCT4, DPYSL3, NEFL, KIF2A, MYO1B, TUBB2B, MYEF2, LARS1, TOP2B, IGF2BP1, TUBB2A, TMED10, XRCC5, DHX15, HACD3, H2BC15, CRMP1, VCP

Column: EMBR-21-e49585-s006.xlsx-Aβ-Unnamed_1
Caption: from protein‐coding genes. 471 different transcripts associated with Aβ and 123 with NF‐H, respectively (**Dataset EV3**)  Dataset EV3  Click here for additional data file
Genes (368): POLD2, DNAJA1, RPL6, PAFAH1B3, NES, RPL37, PUF60, KHDRBS1, TCF12, CHSY1, TBL1XR1, IGF2BP3, PAICS, LDHB, SNRPC, TSC2, PPP5C, CCDC136, ARGLU1, UNKL, TAF15, FOCAD, ZNF608, PTMA, HNRNPK, PFDN5, PBX2, NPIPB4, HDGF, EIF3K, CANX, UBC, FUBP1, SNRNP200, H1-2, CHI3L2, BCL11B, HNRNPD, HDAC4, SPG11, ACTR2, PKMYT1, SFRP2, IDH2, TMSB4X, AGAP3, PTGES3, STT3B, BSDC1, H2AZ1, MBD1, RPL30, TNRC18, CD3E, SOX4, SPTBN1, ARIH1, PCBP1, RUNX1, PSMA3, DTX1, TFDP1, RPL7, BTF3, HNRNPU, SRSF7, MT-ND6, KIF18B, DCC, ITGB8, NAP1L1, MTA2, EEF1D, CD3G, SRP54, TPM3, AGPAT1, SAP18, B2M, ACTR3, NFE2L1, CITED2, SRSF9, PPM1A, CEP63, PSMB4, FGFBP3, MATR3, SND1, LCP1, EEF1A1, ITM2C, DAZAP2, PPP4C, HNRNPDL, RAF1, PIP5K1A, ANP32B, RPL13, CALCOCO2, CAPNS1, ELP2, ALKBH5, YWHAG, H4C5, ADH5, ACIN1, LHX5, SOCS4, DDX11, FZD7, H2AC11, EML3, NUCLEOLIN, TMPO, MORF4L2, RAN, RBBP4, MBNL1, MARCKSL1, RPS14, RAC1, NUMA1, DHCR24, HNRNPC, SRSF6, ATP9B, TPT1, RPS18, DGCR2, H4C2, SET, ENAH, MACROD1, NEFL, TXNRD1, CCT4, TACC3, ADAM10, RPL23, LCK, RPLP0, EIF3A, RPL19, EIF1, UBB, RPL41, ZFP36L2, RALY, USP39, RUFY3, AK2, CPSF1, GNAS, ODC1, KPNB1, HSP90AB1, GLG1, MYBL2, RRM1, HMGCR, MCL1, GUK1, CTC1, SLC7A5, RIPOR1, U2AF1, RTN4, BCLAF1, CHTOP, TUBB4B, RPS15, RPL18, CCAR2, LENG8, UQCRH, GAPDH, FKBP1A, TOX4, HYOU1, MYEF2, GNB1, ARHGDIB, GMPR2, TNPO2, RPL29, ADD3, UBA52, RPS9, PLA2G6, CARM1, CCND3, RPL10A, TPGS2, HNRNPH3, RTN3, QKI, TSN, CERS5, CARHSP1, ACSF3, ST13, H2BC21, MAEA, RPL32, NR2F1, SCD, TCF7, ZNF146, YY1, UBTF, CLTA, FPGS, EWSR1, SFPQ, DPYSL2, POLR2B, PKD1, RPL37A, STRAP, MSI2, SOX11, HNRNPR, TBCA, TUBA1B, DCAF7, CALM3, H2AX, PGAM1, CD7, TMED4, H2BC17, CIZ1, FTH1, RPS24, NONO, CHAF1A, PCM1, EIF4B, FKBP8, RPL8, ARHGEF7, TCP1, FASTKD4, PFN1, ELAC2, ARPC2, ASPRV1, TNFRSF1A, YTHDF2, SLC25A6, H1-4, EID1, STMN1, RPS4X, ELOVL5, RPL5, OCIAD1, HMGB2, RUVBL2, RHOT2, TLE5, CAPRIN1, PRMT2, IDH1, EDF1, FANCA, CTPS1, PLCXD1, NEDD4L, MAPRE1, YBX1, DARS1, HMGA1, USP10, DOT1L, ACTB, CALR, PPIA, PDCD6IP, DUS1L, HNRNPAB, TMEM50A, RO60, PGK1, BUD23, NADK, YBX3, ENO1, RACGAP1, RPS12, HSF1, SLC3A2, UBE2L6, SASH3, BEX3, TPM4, CLPTM1, RELA, MSL1, C9orf78, SUMO1, RPL3, H2BC11, APLP2, RPS21, BRD8, H4C8, SMAD2, RPS19, TRIM28, SLC25A5, RACK1, HERC2, RPS27A, MARCKS, GSE1, HNRNPA0, CHMP1A, CDKN1B, MAT2A, PKM, TENT2, TUBB, HNRNPA2B1, NUCB2, CTNNA1, AKAP8L, PCNA, RAC2, DBNL, HSPD1, RPL28, EPB41, TMEM259, GANAB, SON, ANP32A, UQCRB, MAN2C1, CNN2, HDAC7, POLR2F, TMA7, SREBF2, CAPG, RPSA, RPS6, PRKDC, SPPL3, CAPZB, LEF1, IGFBP2, TAF10, MRPL52, USP11, SOD1, POLR2G, PSAP, RANBP1, H2BC5, SMARCB1, RPS11, MAP4K1, CDK2, USP34, TAGLN2, ZAP70

Column: EMBR-21-e49585-s006.xlsx-NF-H-Unnamed_1
Caption: from protein‐coding genes. 471 different transcripts associated with Aβ and 123 with NF‐H, respectively (**Dataset EV3**)  Dataset EV3  Click here for additional data file
Genes (158): HSP90B1, TMEM94, RPSA, RPL27A, PEAK1, CSK, USP7, RMDN1, ALDH1A2, TCP1, NSMCE2, ZNF789, ST13, ST3GAL3, SLMAP, IGFBP2, RAN, HNRNPH3, ODC1, UBC, CD3E, RPL10A, LMNA, MTMR3, ZIC4, OCIAD1, TUBB4B, ERBB2, CHI3L2, LITAF, PSMB4, RPL30, ZNF711, CCAR2, RANBP1, CDKN2B, CHCHD5, SAP30BP, HNRNPC, CTNNA1, ISLR2, H2BC21, DCAF7, ACIN1, HNRNPAB, CALM3, FASTKD4, QKI, PSME3IP1, RPL4, IGF2BP2, TOLLIP, SLC11A2, LIMS1, POLR3E, PLEKHA7, SND1, NRP1, HNRNPA2B1, ARHGDIB, TPT1, HNRNPDL, HMGCS1, RBMS3, FUT8, SET, TARDBP, LEF1, HNRNPD, DENND2B, TPM4, TMSB4X, PROX1, ZC3H8, MTERF2, ANP32A, TRMT2A, NOP56, SNRPC, ACAP3, HSP90AB1, IL9R, ADGRG1, RPS6, EIF4B, HMGB2, ARIH2, RBBP4, TYMS, MARCKS, FOXP1, GANAB, ARFGAP1, CNN2, NAP1L1, EMC1, ATP6V1H, TPM3, UBA52, RPL32, MTHFSD, RPL5, LMBR1L, PSMC3, NFE2L1, TAF1D, ZYX, LDHB, C9orf78, MDFI, RPLP2, RPL6, WDR59, FANCA, MORF4L2, GAPDH, EDEM1, BCL2L12, TRAP1, YBX3, HMGCR, SREBF2, TUBA1B, RUNX1T1, MSI2, COMMD7, FGFBP3, TAF1C, RPS12, SCD, PTCH1, DENND3, YBX1, TRAPPC12, NKTR, RPL41, NECAB3, BZW1, MATR3, FUS, RPL7, PSAP, TLE5, GLOD4, ENO1, DCXR, DDX55, NUCLEOLIN, PPP6R3, MT-ND6, RPL28, KPNB1, LIG1, DOCK6, NPIPB3, CBFA2T3, PTMA, C2CD3

Column: EMBR-21-e49585-s006.xlsx-Common_for_Aβ-Dataset_EV_3_Coding_transcripts_common_to_the_native_RNA-IP_experiments_and_the_renatured_samples_for_Aβ
Caption: from protein‐coding genes. 471 different transcripts associated with Aβ and 123 with NF‐H, respectively (**Dataset EV3**)  Dataset EV3  Click here for additional data file
Genes (179): ACSF3, LCK, ANP32B, NUCB2, HMGCR, RPS15, CLPTM1, EPB41, SMAD2, CEP63, PTMA, ARGLU1, HNRNPU, USP10, SCD, BEX3, H2AX, RAC1, RPL32, CHI3L2, RTN4, DTX1, TBCA, RPS14, STMN1, CTNNA1, RPS9, RPL7, RPS19, MAPRE1, GAPDH, IGFBP2, UQCRH, HSP90AB1, RPL19, HMGB2, HNRNPA0, YBX3, RBBP4, MATR3, KPNB1, IDH2, CANX, RUNX1, TCF12, RAN, SAP18, SND1, CCND3, TUBA1B, CD3E, CD7, SMARCB1, RRM1, FUBP1, PPIA, NADK, LDHB, RPS6, STT3B, TMSB4X, HNRNPDL, GNAS, PAICS, SNRPC, CIZ1, PGK1, PCBP1, ZAP70, SON, H1-4, HSPD1, ADH5, CALM3, TOX4, KHDRBS1, HNRNPD, CALCOCO2, RPS4X, ANP32A, BCLAF1, C9orf78, PFN1, TAF10, BRD8, TBL1XR1, ZFP36L2, NFE2L1, RTN3, TPT1, USP34, SUMO1, HNRNPAB, SPTBN1, MSL1, OCIAD1, TPM3, EIF4B, SET, NAP1L1, PCM1, MORF4L2, ATP9B, DPYSL2, H1-2, CERS5, ELAC2, EWSR1, MCL1, TNRC18, ARHGDIB, PKM, CLTA, TUBB, TSN, MARCKSL1, CCAR2, EEF1A1, LCP1, ACTR2, TPM4, ITM2C, MBD1, FKBP8, DNAJA1, CNN2, YY1, H4C5, CAPRIN1, RPLP0, PDCD6IP, USP11, HNRNPK, TAGLN2, POLD2, UBB, SFPQ, ACIN1, ARPC2, UQCRB, SOX4, TMED4, CAPNS1, BTF3, POLR2G, SOD1, MYBL2, SRSF9, SASH3, TCF7, PRMT2, DCAF7, HNRNPA2B1, BCL11B, RPL37A, DHCR24, EIF1, B2M, CCT4, CARHSP1, RPL6, CHAF1A, MAT2A, POLR2B, ACTB, YBX1, RPS24, PSMA3, H2BC5, AK2, GLG1, UBA52, RPL29, ARHGEF7, SRSF6, HNRNPR, PRKDC, FTH1, CD3G

Column: EMBR-21-e49585-s006.xlsx-Common_for_NF-H-Dataset_EV_3_Coding_transcripts_common_to_the_native_RNA-IP_experiments_and_the_renatured_samples_for_NF-H
Caption: from protein‐coding genes. 471 different transcripts associated with Aβ and 123 with NF‐H, respectively (**Dataset EV3**)  Dataset EV3  Click here for additional data file
Genes (25): CD3E, RPS6, OCIAD1, RBBP4, SNRPC, HMGB2, HMGCR, TPM3, RPL7, RAN, HNRNPDL, MORF4L2, NFE2L1, RPL6, PPP6R3, YBX3, KPNB1, MATR3, SET, HSP90AB1, YBX1, USP7, HNRNPD, HNRNPA2B1, TMSB4X
